Paper: PMC10682188
Source: Rummagene, which extracts columns of genes from supplementary tables. Genes are given as human symbols even where the study used another organism, and not in the table's order.

Column: Table_1.xlsx-Table_S5-Unnamed_3
Caption: details regarding the IVs across various categories of gut microbiota are meticulously presented in **Supplementary Table 1**  Click here for additional data file
Genes (43): ADAM12, AGBL4, AMBP, ATRNL1, BRWD1, C1orf141, CAB39, CACNA2D1, CAPZB, COL23A1, COL4A1, COL4A4, COLEC12, CTNNA2, DNAH11, DST, ECT2L, EGFLAM, FRMD4A, FSTL4, GABRA2, GRIA4, IRAG2, KCNQ1, LEKR1, LRP1B, LRRC4C, MTTP, NID2, ONECUT2, PALLD, PCSK9, PDE11A, PTPRT, REEP6, SH3D19, SLC17A6, SOS1, SPEF2, TECPR2, TOP1MT, TRPC4, WWTR1
